Paper: PMC12322494
Gene lists read by software from the paper's tables and supplementary files (Rummagene). Names were converted to human gene symbols, whatever the organism studied; row order is not kept.

Column: jrd-71-4-226.nxml-Table_1-Comparative_ΔCt; jrd-71-4-226-s001.pdf-0-Gene
Genes (7): HMBS, HPRT1, PPIA, SDHA, GAPDH, ACTB, TBP

Column: jrd-71-4-226.nxml-Table_1-BestKeeper
Genes (5): TBP, PPIA, HPRT1, GAPDH, ACTB

Column: jrd-71-4-226.nxml-Table_1-Unnamed_5
Genes (6): HMBS, SDHA, GAPDH, TBP, ACTB, HPRT1

Column: jrd-71-4-226.nxml-Table_1-Unnamed_8
Genes (6): PPIA, TBP, ACTB, GAPDH, HPRT1, SDHA
